Gene lists read by software from the paper's tables and supplementary files (Rummagene). Names were converted to human gene symbols, whatever the organism studied; row order is not kept.

Genes (57): FASN, MYL6, NPM1, H1-2, CALR, EEF2, PKM, NASP, RPS25, P4HB, VGF, TUBA1A, TUBB, EEF1A1, GAPDH, CCT6A, RPLP1, RPL7A, RPS16, HSP90AB1, PPIB, PPIA, RPS6, LDHA, H1-5, PRDX2, RBP1, TUBB3, H2AX, TUBB4B, LDHB, HSPB1, VDAC1, VDAC3, RAB35, HNRNPU, HSPA8, TUBB2B, AHNAK, ACTC1, FUS, ACTG1, UCHL1, ACTB, BANF1, PPP2R1A, TUBA1B, RPS3, PHB1, HSPD1, ATP5F1A, AKR1B1, CANX, PDIA6, SET, TUBB6, CRABP2
Column: nutrients-14-04632.nxml--Unnamed_2
Caption: average mass, p-value and log2 fold expression are listed in Table 1 (TRF) or **Table 2**  Differentially expressed total protein extract from levodopa-treated diff-neural cells compared to untreated controlSymbolAKR1B1AHNAKFUSNASPPPP2R1ARPLP1NPM1HSPB1HSP90AB1PPIAHIST1H1BTUBB2BACTBACTG1TUBBLDHBTUBB6UCHL1ACTC1TUBA1AH2AFXTUBB3TUBB4BTUBA1BGAPDHHSPA8RBP1HIST1H1CEEF1A1ATP5F1AMYL6HSPD1CANXSETCALRRPS25P4HBBANF1PHBRAB1CCRABP2PDIA6FASNRPS16RPS6CCT6APRDX2PKMRPL7AVDAC1VDAC3RPS3HNRNPUEEF2LDHAPPIBVGF

Paper: PMC9658582
